Paper: PMC7785821
Source: Rummagene, which extracts columns of genes from supplementary tables. Genes are given as human symbols even where the study used another organism, and not in the table's order.

Column: Table_7.XLSX-All_Pathway_Proteins-Gene_name
Caption: such as “complement and coagulation cascades,” “thyroid hormone synthesis,” and “spliceosome” (Figure 4 and **Supplementary Table 7**)  KEGG pathway enrichment analysis of differentially expressed proteins  Click here for additional data file
Genes (68): NCF2, SART1, CFH, TTR, PSMF1, FLNC, ATP5MC3, FGA, FANCI, PHKA2, DCAF1, FAF1, RARS2, CTSF, APOA1, TGM2, SERPINC1, INSRR, EIF2B1, SPG21, C3, BMP15, GALM, TAF7, CST3, FGG, ALB, TPM4, C4A, ASGR1, C8A, CDO1, HUWE1, VIM, PEX5, SERPINA1, SNRPA1, RPL6, C6, CD44, C7, MYLK, SF3A3, C8B, HSPG2, C5, RBBP5, TXNL4A, C9, PLRG1, C8G, CERS4, BIRC6, APEX1, TF, STMN1, RPS27A, CTNNBL1, ATP5ME, CFB, ALPL, FGB, PEX6, H3-3A, DDX20, RPS16, PLG, AP3M2

Column: Table_5.XLSX-Regulated_list-Gene_name
Caption: Orthologous Groups of protein/EuKaryotic Orthologous Groups (COG/KOG) analysis. As shown in Figure 3 and **Supplementary Table 5**  COG/KOG classification analysis of differentially expressed proteins  Click here for additional data file
Genes (100): SERPINC1, RBM39, MAP1S, MCFD2, BYSL, FLNC, SERPINA1, LYRM4, FANCI, PEX5, ENY2, HELLS, ATP5MC3, AP3M2, FGB, PLG, GALM, H3-3A, ABCF3, TPM4, ARFIP1, HUWE1, ALPL, TAF7, C3, C4A, SEC16A, METTL14, HPX, MYLK, SCN11A, PRP4K, EIF2B1, INSRR, ASGR1, RPS16, TXNL4A, ATP5ME, ZNF687, APEX1, TMOD3, PSMF1, FBXL20, ANOS1, RARS2, CD44, PLRG1, CERS4, DDX20, SYNCRIP, SF3A3, NCF2, HSPG2, RRN3, CFB, DCAF1, UNC119, KBTBD2, CTNNBL1, RPL6, KIF18A, AURKC, FAF1, PHKA2, MICU2, DCUN1D5, SUB1, KPNA7, PDLIM1, YPEL5, RBBP5, ANKRD49, PSMD4, NDRG3, C7, CTSF, C5, HP, ACOT13, ZIM2, TESC, SUDS3, SNRPA1, CFH, ICA1L, BIRC6, CDO1, PEX6, FSTL3, CHL1, STAU1, BMP15, FGG, GPN1, VIM, CDC123, DCLRE1A, TTR, SART1, RPS27A

Column: Table_4.XLSX-Regulated_list-Gene_name
Caption: including 12 biological process, 8 cellular component, and 7 molecular function (Figures 2B–D and **Supplementary Table 4**)  GO classification analysis of differentially expressed proteins  Click here for additional data file
Genes (123): SERPINC1, BMP15, CD44, A1BG, AHSG, ANOS1, SART1, RARS2, DCLRE1A, SERPINA1, PEX5, C5, KPNA7, PSMF1, ATP5ME, FLNC, UNC119, ABCF3, CDO1, NCF2, HUWE1, CTNNBL1, C8B, MICU2, TERF2IP, C8G, PELP1, FGB, ASGR1, UBAP2L, ZNF687, HELLS, MTSS1, CFB, SNRPA1, APEX1, C7, FAF1, EIF2B1, PLRG1, SUDS3, ALPL, TPM4, GMNN, RARRES1, DCAF1, AGTRAP, PDLIM1, C6, DDX20, ZNF503, FSTL3, C9, MAP1S, CILP, HP, TAF7, HSPG2, YPEL5, PRP4K, STMN1, ENY2, PEX6, SF3A3, ATP5MC3, RBM39, FANCI, MCFD2, TGM2, CERS4, ZIM2, FGG, H3-3A, INSRR, ALB, BIRC6, SYNCRIP, HPX, ACOT13, RRN3, CST3, RPL6, VIM, GPRASP2, AP3M2, C4A, MAEL, ICA1L, AURKC, MEA1, KBTBD2, MED23, ARFIP1, PLG, FBXL20, KIF18A, SARAF, CDC123, PHKA2, METTL14, FGA, MYLK, APOA1, TF, CHL1, SCN11A, C8A, RBBP5, RPS27A, SUB1, SNAPIN, BYSL, MDK, C3, RPS16, TXNL4A, ANKRD49, TMOD3, GALM, TESC, TTR, CTSF, C14orf119

Column: Table_3.XLSX-Regulated_list-Gene_name; Table_2.XLSX-VO_vs_FO-Gene_name; Table_1.XLSX-VO_vs_FO-Gene_name
Caption: (27%), “extracellular” (27%), “nucleus” (25%), “plasma membrane” (6%), and “mitochondria” (6%) (Figure 2A and **Supplementary Table 3**)  Subcellular localization analysis of differentially expressed proteins  Click here for additional data file
Genes (137): C7, BYSL, ATP5ME, FSTL3, SNAPIN, FGA, GPRASP2, C8G, AGTRAP, DCAF1, STAU1, MAEL, HSPG2, NDRG3, UMAD1, GMNN, ANOS1, PEX5, SEC16A, RPS27A, RARRES1, SYNCRIP, MYLK, ZNF503, GPN1, PSMF1, CDC123, METTL14, APEX1, FANCI, DDX20, ATP5MC3, VIM, PDLIM1, HUWE1, INSRR, TTR, SPG21, C8A, ABCF3, C6, KPNA7, LYRM7, SART1, MED23, SCN11A, PELP1, ZNF687, PEX6, UBAP2L, ANKRD49, GALM, SF3A3, CD44, TGM2, SERPINC1, TXNL4A, C4A, PLG, FLNC, PRP4K, ICA1L, UNC119, DCUN1D5, ACOT13, CHL1, CFH, AP3M2, ALB, EIF2B1, LYRM4, ASGR1, C8B, CDO1, TAF7, H3-3A, SSNA1, SUB1, AHSG, C5, C9, BIRC6, CTSF, TESC, MTSS1, BMP15, CTNNBL1, A1BG, TERF2IP, KBTBD2, ZIM2, CERS4, TPM4, RRN3, FAF1, DCLRE1A, PHKA2, FGG, MDK, MICU2, ALPL, MEA1, PSMD4, APOA1, MAP1S, NCF2, ENY2, RBBP5, HELLS, SERPINA1, RPL6, RARS2, STMN1, RPS16, PALD1, SUDS3, FBXL20, HP, TMOD3, C14orf119, KIF18A, ARFIP1, PLRG1, HPX, RBM39, CST3, SNRPA1, YPEL5, CFB, TF, FGB, CILP, PROSER1, AURKC, SARAF, MCFD2, C3

Column: Table_6.XLSX-All_GO_Proteins-Gene_name
Caption: pathway. First, detailed information of GO term enrichment is shown in Figure 4 and **Supplementary Table 6**  GO enrichment analysis of differentially expressed proteins  Click here for additional data file
Genes (85): TF, TGM2, VIM, PHKA2, C9, CILP, AHSG, GPRASP2, DCAF1, ATP5ME, C6, C5, INSRR, TPM4, SCN11A, HP, ALB, PELP1, ENY2, HELLS, CFB, FANCI, SART1, TXNL4A, KPNA7, CST3, FBXL20, ANKRD49, SERPINC1, HPX, MEA1, SNRPA1, UBAP2L, UNC119, RBBP5, TTR, DCLRE1A, PLG, ATP5MC3, STMN1, MAP1S, RPS16, AGTRAP, C7, BYSL, RPL6, BMP15, APOA1, HSPG2, TAF7, GMNN, ZNF503, H3-3A, C8G, ANOS1, C8A, ASGR1, SUB1, SUDS3, FGB, PEX5, GALM, SERPINA1, MED23, ZIM2, FAF1, FGG, RARRES1, RBM39, C3, MDK, BIRC6, ICA1L, TMOD3, APEX1, DDX20, CDO1, C4A, SF3A3, C8B, FGA, ACOT13, TERF2IP, CDC123, CD44
